Source: Rummagene, which extracts columns of genes from supplementary tables. Genes are given as human symbols even where the study used another organism, and not in the table's order.

Genes (17): FBXO38, HECTD3, HUWE1, MDM2, NEDD4, NEDD4L, PJA1, RNF126, RNF41, TRAF6, TRIM25, TRIM28, TRIM31, TRIM8, UBE3C, UBR2, UFM1
Column: v1.xml-Table_1-E3_ligase

Genes (6): AR, BRD4, EGFR, MDM2, NSD3, RPRD1B
Column: v1.xml-Table_2-Target

Paper: PMC10910623
